Paper: PMC7995663
Source: Rummagene, which extracts columns of genes from supplementary tables. Genes are given as human symbols even where the study used another organism, and not in the table's order.

Column: mmc1.xlsx-Data-Kinase_gene
Caption: Supplemental Material 1
Genes (152): AAK1, ABL2, AKT1, AKT2, AKT3, ATM, ATR, AURKB, BCKDK, BRSK1, CAMK1, CAMK2A, CAMK2B, CAMK2D, CAMK2G, CAMK4, CAMKK2, CASK, CDC42BPA, CDC42BPB, CDK1, CDK16, CDK19, CDK2, CDK4, CDK5, CDK7, CDKL5, CHEK1, CILK1, CLK2, CSNK1A1, CSNK1D, CSNK1E, CSNK1G2, CSNK2A1, CSNK2A2, DAPK1, DAPK3, DCLK1, DYRK1A, DYRK2, DYRK3, EIF2AK2, EPHB1, GRK2, GRK5, GRK6, GSK3A, GSK3B, HIPK2, IGF1R, LATS1, LIMK1, LRRK2, LYN, MAP2K1, MAP2K2, MAP2K5, MAP2K6, MAP2K7, MAP3K1, MAP3K5, MAP3K7, MAP4K4, MAPK1, MAPK10, MAPK11, MAPK12, MAPK14, MAPK3, MAPK4, MAPK8, MAPK9, MAPKAPK2, MAPKAPK5, MARK1, MARK2, MARK3, MASTL, MATK, MELK, MINK1, MKNK2, MTOR, NEK1, NEK4, NLK, NUAK1, OXSR1, PAK1, PAK2, PAK3, PAK4, PAK6, PDGFRB, PDK1, PDK4, PDPK1, PHKA1, PHKB, PHKG2, PIM3, PKM, PKN1, PLK1, PRKAA1, PRKAA2, PRKACA, PRKACB, PRKCA, PRKCB, PRKCD, PRKCE, PRKCG, PRKCH, PRKCI, PRKCQ, PRKCZ, PRKD1, PRKD3, PRKG1, PRKG2, PTK2, RAF1, ROCK1, ROCK2, RPS6KA1, RPS6KA3, RPS6KB1, RPS6KB2, SGK1, SGK3, SIK2, SIK3, SLK, SRC, STK11, STK26, STK3, STK38, STK39, TAOK2, TBK1, TNIK, TTBK1, TTBK2, UHMK1, ULK1, WNK1, WNK2, WNK4
